Paper: PMC9732359
Gene lists read by software from the paper's tables and supplementary files (Rummagene). Names were converted to human gene symbols, whatever the organism studied; row order is not kept.

Column: 41467_2022_35298_MOESM3_ESM.xlsx-Sheet1-Unnamed_2
Caption: 326 yeast proteins that are part of 23 different complexes were selected (Supplementary Data **1**)  Supplementary Data 1
Genes (12): POLR3K, DIS3, RAD21, ENG, APOBEC3G, SRP14, POLR2B, SNRPD1, SMC2, MIS12, SYCP3, POLR2E

Column: 41467_2022_35298_MOESM3_ESM.xlsx-Sheet1-Unnamed_9
Caption: 326 yeast proteins that are part of 23 different complexes were selected (Supplementary Data **1**)  Supplementary Data 1
Genes (7): AAR2, NUP35, RPLP1, UQCR10, POLR1C, MED29, EXOSC9

Column: 41467_2022_35298_MOESM3_ESM.xlsx-Sheet1-Unnamed_10
Caption: 326 yeast proteins that are part of 23 different complexes were selected (Supplementary Data **1**)  Supplementary Data 1
Genes (7): DCLRE1A, SNRNP200, MED4, EXOSC5, POLR3D, PSMC1, SMARCC1
